Paper: PMC3818008
Source: Rummagene, which extracts columns of genes from supplementary tables. Genes are given as human symbols even where the study used another organism, and not in the table's order.

Column: tp201390a.nxml--Gene
Caption: examination in small samples, and where possible, an association with a relevant mood phenotype (**Table 1**)  Clock gene SNPs and MAF in BD cases and controlsBMAL1CLOCKCRY1CRY2CSNK1EGSK3βNPAS2Rev-ErbαPER1PER2PER3RORA
Genes (10): PER3 NPAS2 RORA PER1 BMAL1 CSNK1E CRY2 CRY1 PER2 CLOCK
